Paper: PMC7870320
Gene lists read by software from the paper's tables and supplementary files (Rummagene). Names were converted to human gene symbols, whatever the organism studied; row order is not kept.

Column: 2432-261X-5-0034.nxml--Unnamed_0; 2432-261X-5-0034.nxml--Unnamed_5
Caption: the threshold to indicate CSM, the sensitivity was 79.2%, and the specificity was 85.7%. **Table 5**  Cut-off Points for Cervical Spine ParametersSensitivity (%)C3C4C5C6C7
Genes (5): C3, C4A, C5, C6, C7
